Paper: PMC4475061
Source: Rummagene, which extracts columns of genes from supplementary tables. Genes are given as human symbols even where the study used another organism, and not in the table's order.

Column: elife06547s002.docx-3-Protein
Caption: of plasmids, siRNA, antibodies, and cell lines used in this study are provided in **Supplementary file 1**  Supplementary information. Includes list of plasmids used in this study, siRNA sequences, primary antibodies, stable cell lines used in this study.DOI: http://dx.doi.org/10.7554/eLife.06547.046
Genes (5): ULK3, NUP153, IST1, CHMP4C, TSG101
